Paper: PMC11134765
Gene lists read by software from the paper's tables and supplementary files (Rummagene). Names were converted to human gene symbols, whatever the organism studied; row order is not kept.

Column: 41232_2024_340_MOESM2_ESM.xlsx-Biopsy_1-Unnamed_1
Genes (70): THRB FLNA PGK1 PTX3 AMBP CD9 TLN1 DMBT1 HBB WNT5A FBLN1 FBN2 RTN4 LAMA2 VCAN RAP1B EDIL3 THBS2 MXRA5 SDC4 VCL ITIH3 AEBP1 H2AJ LAMB1 CD59 RAB1B CD81 APOE FN1 AHSG GPC1 LAMC1 AFP HTRA1 MRS2 LTBP2 SVEP1 APOA1 APOA4 SERPINF1 ABI3BP ITIH2 MATN2 NID1 PXDN LAMA1 MSH2 SERPINF2 APOC3 MYH9 ITIH4 CD44 LAMA4 PRG4 SCN2A THY1 LTBP1 ITIH1 LDHA FBN1 APOB AHCY PZP POSTN APOM MFGE8 TTYH3 ACTB THBS4

Column: 41232_2024_340_MOESM2_ESM.xlsx-Biopsy_2-Unnamed_1
Genes (48): PTX3 PGK1 APOA4 ITIH2 POSTN SCN2A SERPINF1 MFGE8 PZP SERPINA10 TLN1 AHSG AFP MYH9 APOC3 HBB LAMC1 ITIH4 CD81 APOA1 THBS2 CD9 RAP1A LAMB1 FBN1 VCL SERPINF2 NOM1 APOE MYL6 EDIL3 ANXA2 H2AJ VCAN THRB PPIA MSH2 ITIH3 NID1 ACTB FN1 ITIH1 LDHA APOB TSSK4 FBLN1 APOC2 APOM

Column: 41232_2024_340_MOESM2_ESM.xlsx-Biopsy_3-Protein_Code
Genes (58): GREM1 ACTB VCAN GPC1 LTBP2 APOE THRB APOB FN1 CD151 CD81 FBN2 MSH2 RAP1B IGSF8 ITIH3 HBB RFTN1 SERPINF1 LAMA4 FLNA C6orf58 EDIL3 APOA1 MFGE8 FBN1 PTX3 ITIH2 SERPINF2 HEG1 CD9 CD59 POSTN PZP ITIH1 TLN1 APOC2 SVEP1 LAMC1 AFP CD44 CCBE1 BASP1 FBLN1 APOM AHSG RAB7A WNT5B MT1X LAMA2 APOA4 ALCAM APOC3 CD99 HTRA1 SCN2A LAMB1 CD82
